Paper: PMC11150407 (part 26 of 37)
Gene lists read by software from the paper's tables and supplementary files (Rummagene). Names were converted to human gene symbols, whatever the organism studied; row order is not kept.

Column: 41467_2024_48953_MOESM6_ESM.xlsx-Table_S3-5-Unnamed_44
Genes (403): A2M, ABCA1, ABCA13, ACAA1, ADCY7, AKR1C1, AKT2, ALDH7A1, ANAPC10, AQP10, ARHGAP19, ARHGDIB, ARHGEF12, ARHGEF18, ARNT, ARPC2, ARPC5, ARSF, ART1, ATP2B1, ATP2B2, ATP5PO, ATP6V1B2, ATP6V1D, ATRIP, AVP, AVPR1A, B3GNT8, BCL10, BCL2L1, BIRC3, CACNA1G, CACNA1S, CACNB1, CAPN6, CASP4, CAT, CCNA2, CCNE1, CCR4, CCR5, CD34, CD3E, CD46, CD8A, CDC42, CDH1, CDH5, CDK11A, CDKN1A, CDKN2C, CELA3B, CERS1, CFL1, CHEK2, CHST2, CHST9, CLASP2, CNOT9, COL10A1, COL4A2, COL4A3, COL4A4, COL6A3, COLGALT2, COX7A2, COX7A2L, CPB1, CREBBP, CRP, CSF2RA, CSNK1D, CSNK2B, CTDSP1, CTNNA1, CTNNB1, CTPS2, CTSB, CUL5, CXCR1, CYB5R3, CYBA, CYP27A1, CYP2E1, CYP4A22, CYP4F3, CYP8B1, DAG1, DDX6, DHX38, DMD, DUSP6, E2F1, E2F7, EDEM2, EGLN1, EGR1, EHD4, EIF3F, EIF4E, ELK1, ENPP3, EP300, ERBB3, ESR1, ESRRA, EXTL3, EZR, FABP4, FBXO5, FGA, FGF10, FGF5, FGFR1, FGFR3, FLNC, FOS, FTL, FZD2, FZD3, FZD7, FZD9, GABBR1, GADD45G, GALR2, GATA6, GCLM, GJB3, GJB4, GK2, GNAI2, GNAL, GNAS, GNB3, GNG11, GNG5, GNG8, GPC4, GPR17, GRB7, GSPT2, GZMB, H2AC4, H2AC7, H2AX, H2BC11, H2BC12, H2BC17, H2BC3, HCN3, HES1, HIF1A, HLA-DPB1, HLA-DQA1, HLA-DQA2, HLA-DRB4, HLA-DRB5, HLA-E, HLA-G, HNRNPR, HRAS, HSPD1, HTR6, IARS2, IDH1, IFIT2, IFNA1, IFNA2, IFNA4, IGF1, IGF1R, IGFBP3, IGFBP5, IKBKB, IKZF3, IL13RA2, IL19, IL1B, IL2RB, ILKAP, INPP5D, IRS1, IRS4, ISG15, ITGA3, ITGA5, ITGB3, ITGB6, ITGB7, ITSN1, JAK1, JAK2, JAML, KCNH2, KPNA1, KRAS, LAMB4, LDHAL6B, LGALS3, LHB, MAFG, MAN1A2, MAP2K1, MAP2K2, MAP2K3, MAP2K4, MAP3K13, MAP3K14, MAP3K7, MAP3K8, MAP4K1, MAPK3, MAPK8, MARK4, MATN2, MBOAT7, MCL1, MED21, MGST3, MIB2, MIF, MLH1, MNAT1, MT-CO1, MTOR, MYC, MYLK, NAGPA, NCAN, NCOR1, NDUFV3, NEDD4, NFYB, NKX2-1, NKX2-5, NLRP1, NMT1, NOP56, NOTCH3, NOTCH4, NPFFR1, NR0B1, NR1D2, NR3C1, NUDT21, OGDH, OR2J1, OR6Q1, OR8U1, P2RY13, PARD3, PATJ, PCK1, PDE1A, PDE1B, PDE4B, PDE4D, PDE8A, PDGFB, PDK3, PERP, PGM2, PHKA2, PIAS4, PIK3C2A, PIK3CG, PIK3R1, PIM2, PIP5K1C, PITX2, PLA1A, PLA2G12B, PLA2G3, PLA2G4E, PLA2G6, PLCB1, PLCB2, PLCB4, PLCG1, PLCG2, PLCZ1, PLG, PLK2, PLK3, PLOD3, PNP, POLE, POM121, PPARD, PPP2CA, PPP3R1, PRKACA, PRKACB, PRKACG, PRKAR1A, PRKAR1B, PRKCA, PRKCB, PRKCE, PRKCG, PRKCH, PRKCQ, PRKD1, PROS1, PSAP, PSEN1, PSMA2, PSMA6, PSMA7, PSMD3, PSMD4, PSMD6, PSME3, PSME4, PTEN, PTPN11, PYGL, RAE1, RALGDS, RANGAP1, RARG, RASGRP3, RCC2, RCHY1, RFC5, RNF111, RNPS1, RPL19, RPL27A, RPL3, RPS23, RPS24, RPS27, RPS4Y1, RPS6KB1, RXFP4, S100B, SELL, SELP, SH2B1, SKA2, SLC13A4, SLC16A7, SLC17A7, SLC36A2, SLC6A11, SLC6A7, SLC6A9, SMAD3, SMAD4, SMAD6, SMC1A, SMC3, SMPD2, SNAPC1, SPRED1, SRA1, SRM, SRPK2, SRSF11, SRSF2, ST3GAL4, STAT3, STAT5A, STK26, SULT2B1, TAB1, TAF4B, TAF5, TBL1X, TBX21, TBXAS1, TERF1, TFDP2, TFE3, THBS1, TLX3, TNFRSF11B, TNFSF10, TNK2, TNNC1, TRAF4, TRAF6, TREX1, TSPYL2, TUBB3, TXN, TXNRD3, UBB, UBE2L6, UGT1A5, UGT1A7, UGT2B28, UGT2B4, UNC5A, VCL, VPS37B, WNT10B, WNT3A, XAF1, ZAP70, ZMIZ1, ZNF263

Column: 41467_2024_48953_MOESM6_ESM.xlsx-Table_S3-5-Unnamed_45
Genes (390): A2M, ABCA1, ABCC11, ACADS, ACIN1, ACTG2, ADCY6, ADCY7, AKR1B1, AKT1, AKT2, ANAPC11, ANAPC7, APC2, APEX1, APOB, APOBEC3G, ARFGAP3, ARHGAP18, ARSB, ARSD, ATP2B1, ATP5MC1, ATP6V1A, AURKB, AVPR1B, B3GNT7, BACE1, BCL2L1, BDKRB2, BIRC2, BIRC3, C1QB, C3, C6, CACNA1B, CACNA1C, CALCR, CAPN3, CASK, CASP1, CASP3, CBL, CCL26, CCL4L1, CCL7, CCNA2, CCND1, CCNE2, CCR2, CCR3, CCR6, CD14, CD3D, CD40LG, CDC42, CDH4, CDKN2B, CDKN2D, CEBPA, CEP70, CERS2, CFB, CHUK, CISH, CLDN5, COL11A1, COL4A4, COL6A1, COL6A2, COTL1, COX11, COX17, COX6A1, COX6B1, CPT1C, CREBBP, CRK, CSF2RB, CSNK2A2, CTDSP2, CTSA, CUL1, CXCL3, CYB5R1, CYBA, CYP46A1, DAPP1, DAXX, DDC, DDOST, DDX18, DHODH, DNAL1, DSCAM, DYNC1I1, DYNLL1, E2F3, E2F4, ECT2, EDEM3, EDN1, EEF1B2, EFTUD2, EIF3G, EIF4A1, EIF4A2, EIF4G1, ELANE, ELK1, ENO1, EPHX2, EPS8, EXOSC9, FARP2, FASN, FBXL3, FGB, FGF10, FGF22, FGF6, FGFR2, FMO1, FOS, FOSL1, FPGS, FZD1, FZD4, GABPA, GALR1, GATA2, GATA3, GATA6, GCLM, GDNF, GIT2, GJB2, GJB5, GJB7, GNB1, GNB4, GNG10, GNG7, GPC3, GPR18, GRB2, GRIA2, GSTK1, GTF2E1, GTF3A, GXYLT2, H2AC6, H2AC7, H2BC11, H2BC14, H2BC15, H2BC5, HADHA, HAND2, HCLS1, HCN2, HES1, HLA-A, HLA-B, HLA-DRB3, HLA-DRB5, HLA-E, HNRNPUL1, HSD17B12, HTR3A, ICAM1, ICOS, IER3, IFNAR1, IGFBP4, IL12A, IL2RB, INPP5D, INS, IRAK1, IRS2, ITCH, ITGA2, ITGA4, ITGB1, ITGB3, ITSN1, JAK2, KCNJ12, KDR, KIF2C, KPNA1, KRAS, LAMA2, LAMB3, LAMP2, LCK, LGMN, LIF, LIPA, LIPC, MAP2K1, MAP2K2, MAP2K6, MAP3K15, MAPK1, MAPK3, MAPK8, MAPK9, MAT1A, MCF2L, MCL1, MET, MGAT2, MIA, MNAT1, MT-ND4, MTHFR, MYC, NCOR2, NELFA, NFKB1, NFKB2, NFKBIA, NFYC, NOTCH1, NOTCH3, NOTCH4, NOX3, NPFFR2, NR2E1, NR2F6, NR4A1, NRTN, NSD3, NT5E, NUAK1, NUP107, NUP35, NUP42, OAS1, OGG1, OPHN1, OR4N2, ORC3, P2RY11, PAK4, PARP1, PCK1, PCYT2, PDE1B, PDE4A, PDGFA, PDIA3, PDK2, PFKL, PHKA1, PHKA2, PIDD1, PIK3C2B, PIK3CD, PIK3CG, PLA2G4A, PLA2G5, PLA2G7, PLCB2, PLCB3, PLCG1, PLK1, PLK2, PLK3, PLOD2, POLA1, POLR2A, POLR2K, POMC, PPP3R2, PRF1, PRKACA, PRKACB, PRKACG, PRKAR1A, PRKAR1B, PRKCA, PRKCB, PRKCD, PRKCG, PRKCH, PRKCI, PRKCQ, PRKCZ, PSEN2, PSMA1, PSMA3, PSMA4, PSMA6, PSMA7, PSMD3, PSME1, PSME2, PSMF1, PSTK, PTEN, PTGES, PTH, PTK2, PTP4A1, PTPN20, PURA, RAB3D, RAD9A, RAE1, RANBP9, RFC2, RGL1, RICTOR, RNPS1, RPA2, RPL4, RPS25, RPS6KA1, RPS6KB1, RUVBL2, RXFP2, S100A12, SAT1, SCHIP1, SDC1, SDC2, SEC61A1, SELENOI, SF3B1, SFN, SKIC2, SLC17A8, SLC2A4, SLC30A5, SLC34A3, SLC3A2, SLC6A19, SLC6A9, SLC9A1, SLIT1, SMAD3, SMPD1, SMYD1, SNW1, SPDYC, SPP1, SREBF1, STAT1, STAT5A, STAT5B, STK11, TAB1, TDO2, TERF2, TFDP1, TFRC, THBS3, TIAM1, TNFRSF10B, TNFRSF6B, TNNC2, TOP3A, TP53BP1, TRAF2, TSG101, TUBB3, TXNDC12, TXNRD2, UBE2J1, UBE2L3, UBE4B, UCP3, UGT1A6, UGT2B7, USP11, VCL, VTN, WNT10A, WNT2, WNT7A, XBP1, XDH, YBX1, YWHAH, YWHAZ, ZFPM1, ZNF141

Column: 41467_2024_48953_MOESM6_ESM.xlsx-Table_S3-5-Unnamed_46
Genes (378): ABCC12, ABL1, ACTG1, ADAM17, ADAMTS14, ADCY6, ADCYAP1R1, ADIPOQ, ADRA1A, AEN, AHCY, AIFM1, AKR1C4, AKT1, ALDH1A3, ALDH1B1, ALG9, AP1S3, AP4E1, APRT, ARFGAP3, ARHGAP1, ARHGAP4, ARPC4, ART1, ASL, ASMT, ATF4, ATP4B, ATP5IF1, ATP5MF, ATP6V0A4, B3GNT6, BACE2, BIRC3, C1QC, CALD1, CAPN3, CASP3, CASP5, CAV3, CBFA2T2, CBL, CCL25, CCNA2, CCNB1, CCNB2, CCNE1, CCR10, CCR2, CD1C, CD36, CDC27, CDC42, CDKN2A, CEL, CENPU, CFD, CHST14, CHST5, CHST7, CHUK, CLDN1, COL3A1, COL4A5, COL6A2, COX6B2, CREB1, CREBBP, CRK, CSNK1E, CSNK1G2, CSNK2A1, CSTF3, CTLA4, CTNNB1, CTSD, CXCR4, CYP19A1, CYP2A6, CYP2C19, CYP4A22, DDAH2, DDX54, DFFB, DGKZ, DNAL4, DRD1, DUSP3, DUSP6, E2F2, E2F4, EARS2, ECT2, EDC3, EDN2, EEF2K, EGLN3, EGR1, EHD1, EIF4A1, EIF4EBP1, EIF4G1, ELK1, EPS8, ESAM, ESR1, F2R, FABP2, FASLG, FFAR3, FGF1, FGF19, FGF7, FGG, FLNA, FN1, GABRG3, GADD45A, GADD45G, GATA5, GBA2, GJB6, GNA11, GNAQ, GNB1, GNB2, GNB3, GNG11, GRB2, GRB7, GRIA3, GRIN2B, GRIP1, GRM4, GSTT2, GTF2E2, GXYLT1, H2AC6, H2BC13, H2BC14, H2BC17, H4C15, HADH, HBEGF, HDAC4, HERC4, HES1, HGS, HLA-DRB1, HLA-DRB4, HLA-F, HLA-G, HNRNPA2B1, HOXB13, HRAS, HTR4, ICAM1, IDH2, IFNA1, IFNA10, IFNAR2, IFNW1, IGF1, IGFBP3, IL10, IL1B, IL6, INPP5A, INPP5D, INPP5E, INS, IQSEC1, ITGAL, ITGB1, ITGB5, JAK2, KCNAB1, KCNJ9, KCNMA1, KHSRP, KIR2DS1, KIR2DS3, KIRREL1, KLF10, KRAS, LIPG, MAFK, MAGOH, MAK, MAN2A1, MAP2K1, MAP2K2, MAP2K4, MAP2K5, MAP2K7, MAP3K12, MAP3K7, MAPK1, MAPK3, MAPK9, MLST8, MNAT1, MOV10, MRPL11, MT-ATP8, MTOR, MTREX, MXD1, MYD88, MYO5A, NAMPT, NCF2, NCK2, NCSTN, NFKB1, NINL, NOTCH1, NOTCH2, NOTCH4, NR1D1, NR2E3, NR2F1, NT5C, NUP153, NUP188, NUP37, ODF2, OPLAH, OR56B1, OXTR, P4HB, PAK3, PARD3, PARD6B, PCK2, PDE1A, PDE4D, PDE8B, PDHA1, PDPK1, PGM1, PHKA2, PHKB, PIAS1, PIK3CG, PIK3R2, PKM, PLA2G1B, PLA2G3, PLA2G4A, PLA2G4E, PLAT, PLCB1, PLCB3, PLCG2, PNPLA8, POLR2B, POLR2L, POM121, POP5, PPARGC1A, PPP1CC, PPP2CA, PPP3R1, PREX1, PRKACG, PRKAR1A, PRKAR2B, PRKCA, PRKCB, PRKCD, PRKCG, PRKCI, PRKCQ, PRKCZ, PRKG2, PRSS3, PSMA3, PSMA5, PSMA7, PSMD4, PSME1, PSME2, PSME3, PSME4, PTGS1, PTK2, PTPN11, PTPRZ2, PYGM, RAC1, RAD9B, RAET1E, RASGRP1, RASGRP2, RBBP7, RFC3, RGS20, RHOA, RIGI, RIT2, RLN2, RNPS1, RORA, RPL18, RPL30, RPS24, RPS26, RPS27A, RPS6KA1, RPS6KA5, RXRG, RYR2, SAA2, SAMM50, SAT2, SCARB1, SDC2, SEC13, SEMA6D, SFN, SH2B1, SH3GL2, SKP1, SLC13A5, SLC15A4, SLC22A5, SLC26A3, SLC36A1, SMAD1, SMAD2, SMAD3, SMAD4, SMARCC1, SPI1, SPP1, SRC, SSR1, STAT1, SUGP1, SYCP3, TAF4, TBK1, TBL3, TBP, TCN1, THPO, TINF2, TNFRSF10B, TNFRSF4, TPMT, TRAF6, TRIM24, TTF2, TUBA1A, TXN, TXNL4A, TXNRD1, TYK2, UBA52, UBE2J2, UCP3, UGT1A4, UGT1A5, UQCRH, VPS37C, WASF1, WASL, WFS1, WNT1, WNT10B, WNT3A, WNT7B, WRAP53, YWHAQ, ZNF14, ZNF383

Column: 41467_2024_48953_MOESM6_ESM.xlsx-Table_S3-5-Unnamed_47
Genes (380): ABCD1, ABR, ACTG1, AKT1, AKT2, ALDH1A1, ALDH2, ALDH3A1, ANAPC1, ANXA1, AR, ARFGAP1, ARHGAP10, ARHGAP17, ARHGEF11, ARRB1, ATF4, ATP5F1D, ATP6V0A4, ATP6V1D, AVP, AVPR1A, B3GNT5, B4GALT6, BAG4, BCL2L1, BIRC2, BUB1, C1QA, C1QB, C2, C5AR1, C7, CACNA1D, CAMK2A, CAMK2G, CAPN1, CASP2, CAV2, CBL, CCL26, CCL4L2, CCNA1, CCNB1, CCNE1, CCR1, CD44, CD79B, CDC23, CDH3, CDK5RAP2, CDKN1C, CDKN2B, CDKN2C, CFL1, CHCHD4, CHMP2B, CHPF2, CHST6, CHUK, CKMT2, CLOCK, CLTC, COL10A1, COL21A1, COL6A3, CPB2, CREB1, CREB3, CREB5, CREBBP, CRHR1, CSTF2, CTDP1, CTNNB1, CXCL5, CXCR3, CYP17A1, CYP19A1, CYP27A1, CYP4A22, DAG1, DCP2, DCTD, DDX20, DFFA, DLG1, DNAJB9, DNM1, DRD2, DSN1, E2F5, EDC4, EDNRB, EHD1, EIF3D, EIF4EBP1, EIF4EBP2, EIF4G1, ELK1, ENO2, ENPP1, EPHX2, FASLG, FFAR2, FGF1, FGF14, FGF2, FGFR1, FGR, FLNA, FLT3, FLT3LG, FMO2, FOSL2, FZD4, FZD6, FZD9, GAB2, GABRG2, GHRHR, GJB5, GLIPR1, GLUL, GNAQ, GNAS, GNAZ, GNB2, GNG10, GNG2, GNG8, GNS, GPC6, GRB2, GRIN2A, GRPR, H2BC12, H2BC13, H2BC15, H4C14, HAMP, HBEGF, HCK, HDAC11, HDAC7, HELZ2, HES1, HLA-A, HLA-DMB, HLA-DOA, HLA-DRB3, HLA-E, HLA-F, HNRNPH1, HPSE, HRAS, HYOU1, ICAM1, ICAM3, IFI35, IFNA16, IFNAR2, IGF1, IGFBP7, IKBKB, IKBKG, IL1RN, IL7R, IMPA1, INPP4B, INPP5D, INS, INSRR, IRF1, IRS1, ITGB1, ITGB4, JUN, JUNB, KCNAB2, KCNB1, KCNU1, KIR2DS2, KIR2DS4, KPNA1, KRAS, LAMB2, LATS2, LDLR, LIPF, MAGOH, MAP2K1, MAP2K2, MAP3K13, MAP3K7, MAPK1, MAPK3, MAPK7, MAPK8, MAPK9, MAX, MBOAT2, MCEE, MDM2, MED27, MGAT3, MGST1, MLST8, MTOR, MYC, MYD88, MYLK, NDUFC2, NELFA, NFKB1, NFKB2, NFYB, NME3, NMT1, NOS3, NOTCH1, NOXA1, NR0B2, NR1D1, NR2F2, NR4A1, NRP1, NSG1, NT5M, NUDC, NUP58, NXF1, OCLN, OR8U1, OSMR, PAK5, PAK6, PDE8A, PDE9A, PDGFA, PDGFB, PFKFB3, PHKA1, PHKA2, PHLDA2, PIK3CB, PIK3CD, PIK3CG, PIK3R1, PIP5K1A, PLA2G4F, PLA2G5, PLA2G6, PLCB1, PLCB3, PLCB4, PLCE1, PLCG1, PLK1, PMM2, POLA2, POLD1, POM121, POU1F1, PPARG, PPP2CA, PRH2, PRKACA, PRKACB, PRKACG, PRKCA, PRKCD, PRKCE, PRKCG, PRKCI, PRKCQ, PRKDC, PRMT3, PSMA1, PSMA2, PSMA4, PSMA6, PSMA7, PSMD1, PSMD4, PSMD9, PSME3, PTCRA, PTGS2, PTK2, PTPMT1, PXN, RAB27A, RAB5A, RACK1, RAET1G, RBBP8, RFC1, RGS3, RHOA, RNF125, RORB, RPL32, RPL5, RPS21, RPS27A, RPS29, RPS6KA3, SAA1, SCN2B, SCP2, SDC1, SDC2, SF3B2, SFN, SGSH, SH2D1A, SKP1, SKP2, SLC15A1, SLC2A12, SLC35D1, SLC38A4, SLC7A11, SMAD2, SMAD4, SMAD7, SORBS1, SPDYC, SPI1, SPRED2, SRC, SRGAP1, STAM, SUGP2, SUMF1, SUMO3, SYK, TCF7, TDP2, TEX12, TGM2, THBS2, TNFRSF10A, TNFRSF10B, TNNI1, TNNI2, TNS1, TP73, TPMT, TRAF1, TRAF2, TRIM28, TTF1, TUBA1C, UBA3, UBA52, UBC, UGT1A3, UGT1A4, UGT2B28, UQCRB, UQCRH, UQCRHL, UTS2R, VAMP1, VARS2, VPS37A, VWF, WASF2, WNT10A, WNT3, WNT7A, YWHAH, ZFP36, ZIC5, ZMYND8, ZNF143, ZNF17, ZNF382

Column: 41467_2024_48953_MOESM6_ESM.xlsx-Table_S3-5-Unnamed_48
Genes (387): A2M, AAAS, ABCC8, ABCD2, ABL1, ACSM1, ACTR3, ADCYAP1R1, AKR1C3, AKT1, AKT2, ALDH1B1, AMY2A, ANAPC2, ANGPTL3, AP1S2, AP2B1, AQR, AR, ARHGAP10, ARHGAP6, ARPC2, ARPC3, ATF4, ATF6, ATG7, ATP4A, ATP4B, ATP5F1B, AVPR1A, AVPR1B, B3GNT4, BCR, BLM, BNIP3L, BTRC, C1R, C3, C5, CACNA1D, CACNA1F, CACNB2, CAMK1G, CAPN1, CBS, CCL5, CCNA2, CD38, CDC42, CDH15, CDH2, CDKN1A, CDKN2A, CDT1, CENPH, CEP72, CERS3, CFD, CHMP3, CHST15, CHST3, CHUK, CLINT1, CLSPN, CLTA, CMKLR1, COL4A4, COL6A2, COL6A5, CPT1C, CREB1, CRHR1, CRHR2, CTNNA1, CTNNA2, CTNNB1, CUL1, CYC1, CYP26C1, CYP2C18, CYTH3, DAPK2, DAXX, DDIT3, DDX6, DHRS4, DLG1, DNM2, DUSP4, DVL3, E2F3, EDEM1, EDN1, EDN3, EGR2, EHD2, EHMT2, EIF3E, EIF4EBP1, EIF4EBP3, EIF4G3, EIF5, ENO3, EP300, ERC2, ETS1, EZR, F11R, FABP3, FASLG, FEN1, FGF10, FGF13, FGF2, FGF3, FGF8, FLG, FOLR3, FOS, FYN, FZD5, FZR1, GADD45A, GBA3, GBP3, GFAP, GHRHR, GIT2, GJB4, GLIPR1, GLUL, GMFB, GNA12, GNA14, GNAI1, GNAL, GNAZ, GNB5, GNG7, GP1BB, GPR18, GRB2, GRIA2, GRIP2, GRPEL2, GSTT1, GUCY1B1, H2AZ1, HABP4, HBP1, HDAC10, HDAC5, HES5, HES6, HGF, HIF1A, HLA-F, HNRNPH2, HSD17B10, ICAM1, ICAM4, ICOSLG, IFNA17, IFNA4, IFNA6, IFNAR1, IFNB1, IGF1, IL11, IL6R, INPP5B, INPP5K, INS, IRS1, ITCH, ITGA3, ITGB4, ITPR1, JAK1, JUN, KCNAB3, KCNMA1, KIR2DS5, KLF15, KPNB1, KRAS, KRT6B, LAMB1, LEFTY2, LGALS2, LSM11, LYPD3, MAF, MAGED1, MALT1, MAMLD1, MAN1A1, MAP2K1, MAP2K2, MAP2K3, MAP2K6, MAPK1, MAPK3, MAPK6, MAPK8, MAPK9, MARK2, MAVS, MAX, MBOAT7, MED29, MET, MFGE8, MMP9, MT-ATP6, MTOR, MYL12A, NAPRT, NCF4, NCSTN, NDE1, NDST3, NDUFC1, NEDD4, NEFL, NELFA, NELFE, NFKB2, NFYC, NLRP1, NLRP3, NME4, NOC2L, NOTCH2, NPM1, NR0B1, NR4A1, NUMA1, NUP155, NUP42, OAS2, OMD, OR2F1, OR56B4, PAIP1, PAK6, PARD3, PDE10A, PDE8B, PDIA6, PDK4, PDPK1, PELO, PFKL, PGAM4, PHAX, PIAS3, PIK3CA, PIK3CG, PIK3R1, PIP5K1A, PKIA, PLA2G3, PLA2G4B, PLCB1, PLCB2, PLCB4, PLCG2, PMCH, POLR2C, POM121, PPARG, PPARGC1B, PPP2CA, PPP3R2, PRKACA, PRKACG, PRKAR2B, PRKCB, PRKCD, PRKCE, PRKCH, PRKCI, PRKCZ, PRKD1, PRKG1, PRKG2, PSEN1, PSMA3, PSMA4, PSMA5, PSMA7, PSMB10, PSMD1, PSMD7, PSME1, PSME2, PSME3, PSME4, PSMF1, PTGS2, PTK2, PTK6, PTPN11, PTPRE, PTPRZ1, PXN, RAD21, RAD23B, RAD50, RBBP8, RCOR1, RDH8, RDX, RIT1, RNF125, RORC, RPA2, RPL35, RPL41, RPL6, RPS16, RPS20, RRM2, RYR2, RYR3, SEC31A, SEMA3A, SEMA6A, SFN, SKIL, SLC22A4, SLC35D1, SLC38A2, SLC38A3, SLC6A18, SMAD2, SMARCC2, SMARCD3, SMO, SNRPD3, SPP1, SPRED1, SQLE, SRC, SRGN, STAG3, STAT1, SULT1E1, SUMF2, SYCP2, TAS1R1, TBK1, TCF4, TCF7L2, TCIRG1, TFRC, THRA, TIMP1, TNNI3, TP63, TPO, TRAF2, TRAF3, TRAF6, TREM1, TTR, TUBA1B, UBB, UBC, UCHL5, UCK2, UGT1A3, UPP2, VAMP2, VCL, VWF, WAS, WASF3, WNT10B, WNT4, WNT7B, XPO1, XRCC1, ZFPM2, ZNF10, ZNF140

Column: 41467_2024_48953_MOESM6_ESM.xlsx-Table_S3-5-Unnamed_49
Genes (351): AAAS, ABR, ACTG1, ADD1, ALDH2, ALG6, ANAPC10, ANK3, APOB, AR, ARFGAP1, ARHGAP15, ARNT, ARSG, ATP4A, ATP5F1C, ATP5PB, ATP5PD, ATP8A1, AVPR1B, B3GALT6, B3GNT3, BID, BTK, BTRC, C1QA, C2, C9, CAB39, CACNB3, CALCRL, CAMK2D, CAPN2, CAV1, CBFB, CCL4, CCL5, CCNA2, CCR2, CD37, CD79A, CD8B, CDC42, CDCA7L, CDH1, CDKN2A, CENPI, CEP131, CFI, CHMP2A, CNOT12, COL6A2, COL6A5, COL8A2, CPB1, CREB1, CSNK1E, CST3, CSTF1, CSTF3, CTBP2, CUL1, CXCR4, CYB5R3, CYP11A1, CYP2C18, CYP2C19, CYP2S1, DDB2, DEFB103B, DGAT1, DGKZ, DIAPH3, DLAT, DLD, DMD, DNAJA3, DNM1, DNM3, DNMT1, DUSP1, DUSP6, ECT2, EDEM1, EIF2B2, EIF2S1, EIF3B, EIF4EBP1, EIF4G2, EIF4G3, EIF5, ENO1, ESR1, ETS2, F11R, FABP4, FGF12, FGF14, FGF3, FGF9, FLAD1, FMO3, FN1, FOLR2, FOS, FOSL1, FTH1, FYN, FZD3, FZD8, GABBR2, GABPA, GADD45A, GATA4, GBA1, GDE1, GJA4, GJB1, GNA13, GNA15, GNAI2, GNAO1, GNAQ, GNAS, GNB1, GNG4, GP1BA, GPC5, GRB2, GRPEL1, GTF2H2, GYS1, H2AC14, H2BC11, H2BC12, H2BW2, HDAC3, HDAC5, HDAC6, HERC3, HGF, HGS, HIP1, HLA-C, HLA-DMA, HLA-DPA1, HLA-DPB1, HLA-DQA1, HLA-DRB4, HSPG2, HTR7, ICAM1, IFNA10, IFNA5, IKBKB, IL15, IL5RA, IL6R, IMPA2, INPP4A, INPP5D, IRF4, IRS1, IRS2, ITGB1, ITGB3, ITGB5, JAK2, KAT5, KCNB2, KCNQ1, KIF13A, LATS1, LCK, LDLR, LEPR, LPAR1, LSM10, MAP2K1, MAP2K3, MAP2K6, MAP3K11, MAP3K7, MAPK1, MAPK3, MAPK8, MARCKSL1, MAVS, MC1R, MDM4, MED17, MED24, MED31, MGAT1, MGST2, MMP1, MND1, MT-ATP8, MT-CO3, MYC, NAT1, NCK1, NDST2, NEFM, NFKB1, NKX2-5, NLRP4, NMB, NME5, NMT1, NMT2, NOS2, NOTCH2, NR1D1, NR3C2, NR4A1, NT5C3A, NUP107, NUP153, NUP43, OPRM1, OR7A17, OR8D2, PAK4, PALB2, PAPPA, PATJ, PDE12, PDE1C, PDE8A, PDGFB, PDGFD, PDK2, PDPK1, PIGC, PIK3C2A, PIK3CD, PIK3R1, PIP5K1B, PIP5K1C, PKMYT1, PLA2G3, PLA2G4A, PLA2G5, PLA2G6, PLAU, PLCB3, PLCG2, PLIN2, POLD2, POLR2A, POM121, POMC, PPM1A, PPP2CA, PPP3R1, PRDX4, PRH1, PRKACB, PRKACG, PRKAR1B, PRKAR2A, PRKCA, PRKCB, PRKCE, PRKCG, PRKCQ, PRKCZ, PRKG1, PRPF38B, PRPF4, PRRT2, PSMA1, PSMA2, PSMA4, PSMA5, PSMD2, PSMD8, PSME1, PSME2, PSME3, PSME4, PSMF1, PTGES, PTK2, PTPRF, RAD50, RAET1L, RASSF1, RFC4, RHOH, ROBO4, RPA2, RPL31, RPL34, RPS23, RPS28, RPS4X, RPS6KA4, RYR1, SCHIP1, SCN2A, SEC13, SFN, SLC11A1, SLC15A2, SLC17A5, SLC22A2, SLC22A7, SLC6A1, SLC7A10, SMAD3, SMAD4, SMAD5, SNRPD2, SOD1, SPDYA, SRC, SRM, ST8SIA2, STAT1, STAT3, STAT5A, SULT1A3, TAS1R3, TBL1X, TCF7, TCF7L1, THBS4, THEM4, TIMP1, TIMP2, TLR10, TLR2, TNFSF11, TP73, TPR, TRAF2, TRAF6, TTF1, TXK, UBB, UBC, UGT1A9, UGT2B28, UPP1, WASL, WNT10A, WNT10B, WWOX, XRCC6

Column: 41467_2024_48953_MOESM6_ESM.xlsx-Table_S3-5-Unnamed_50
Genes (353): ABCC9, ACLY, ACSM1, ACTG1, ACTG2, ACTR2, ADAM10, ADGRE2, ADH6, ALG8, AMY2B, ANAPC11, ANK1, ANXA1, APOBEC3G, APOE, ARHGEF12, ARHGEF28, ARPC3, ARPC4, ATF7, ATG5, ATP2B1, ATP5F1E, ATP6V1F, ATP6V1H, B3GNT2, BAAT, BCR, BEST2, BEX1, BLOC1S6, BRAF, BTK, BTRC, C1R, C5, C5AR2, CACNA1C, CACNA1S, CACNB4, CAD, CALCB, CASK, CAT, CAVIN1, CCKBR, CCL20, CCL23, CCL25, CCL3, CCNA1, CCNA2, CCNB1, CD36, CD8B, CDC42, CDC7, CDK7, CDKN1B, CENPE, CENPK, CFH, CGA, CHUK, CKAP4, CKB, CLP1, CLPS, CLSPN, CNGB3, COL2A1, COL4A6, COL6A6, COX6C, COX7A1, CREB1, CREBBP, CRK, CSK, CSNK1A1L, CSNK1E, CTBP1, CTF1, CTNNA1, CTSG, CUL1, CUL3, CYP17A1, CYP4F11, DCPS, DDC, DHH, EHD3, EIF2B1, EIF3C, EIF4EBP1, ELK1, ELOB, ENG, ENO1, ENO2, EP300, ESR2, EXOSC4, EXT1, FABP5, FAM110B, FBXO4, FGF1, FGF4, FGFR1, FGFR4, FGG, FKBP1A, FLNA, FMO4, FOLR1, FOS, FURIN, FZD3, FZD7, GAB1, GALM, GALR3, GATA3, GATA6, GLRB, GNA11, GNAI1, GNAI3, GNAQ, GNAS, GNB3, GNB4, GNG3, GPAT2, GRB2, GRIA1, GUSB, H2AX, H2BC11, H3C1, HDAC5, HERC2, HEXA, HGF, HGS, HLA-DRB1, HLA-DRB3, HLA-DRB4, HMGA1, HMOX1, HNF1A, HRAS, HTR4, ICAM1, IFNA8, IFNAR2, IFNG, IGF1, IGFBP3, IKBKB, IL16, IL1B, IL1RN, IL2RA, IL4I1, INPP4A, INPP5E, IRF5, IRS2, ITGA2, ITGAV, ITGB1, JAK1, JAK2, KDM3A, KLRK1, LAMP3, LCK, LEFTY1, LGMN, LTA4H, LY86, LYN, MAGED1, MAP2K1, MAP2K5, MAP3K14, MAP3K5, MAP3K7, MAP3K8, MAP4K4, MAPK3, MAPK4, MAPK9, MBOAT1, MDH1, MDM2, MED16, MED30, MET, MGST3, MLST8, MT-CO2, MT1X, MXD1, MYL11, NANOG, NDN, NDST1, NEDD4, NFKB1, NFKB2, NME6, NOS1, NOTCH1, NR3C1, NRAS, NT5C3A, NUMA1, NUP153, NUP155, NUP85, OBI1, OPLAH, OR7A17, PAK3, PAPOLA, PCBP1, PCBP2, PDE10A, PDE1B, PDGFB, PGR, PHKB, PIAS1, PIAS3, PIGF, PIK3CG, PIK3R1, PIN1, PIP5K1C, PITX2, PLA2G4A, PLA2G4B, PLA2G4C, PLA2G6, PLAU, PLCB1, PLCG1, POLR2B, POLR2D, PPARA, PPP2CB, PRDX1, PRDX3, PRKACA, PRKACB, PRKACG, PRKAR2B, PRKCA, PRKCB, PRKCD, PRKCG, PRKCI, PRKCQ, PRKCZ, PRNP, PRPF38A, PSEN1, PSMA2, PSMA3, PSMA5, PSMD5, PSME1, PSME2, PSME4, PTCH1, PTDSS2, PTK2, PTPRC, PXN, RAB4A, RAB5A, RAC3, RASGRP1, RASSF5, RCOR1, RFC5, RFXANK, RHOA, RHOBTB1, RIPK2, RNPS1, RPA3, RPL27A, RPL3, RPL9, RPS15, RPS25, RPS27A, RPS6KA6, RPS6KB1, RRM1, SFN, SIVA1, SKP1, SKP2, SLC19A1, SLC22A6, SLC30A3, SLC38A5, SLC6A1, SLC6A19, SLC6A2, SMAD3, SRC, STAT5A, STAT5B, STX4, SYCP1, TAB2, TAB3, TAF1C, TAS1R2, TBK1, TBXAS1, TCF7, TIMM17B, TJP1, TJP2, TNNI1, TPR, TRAF2, TRAF6, TRIO, TUBA1A, U2AF2, UBA52, UBB, UBC, UGT1A6, UGT1A9, UQCRB, VAMP2, VAV1, VCL, WNT2B, XIAP, ZAP70, ZNF10

Column: 41467_2024_48953_MOESM6_ESM.xlsx-Table_S3-5-Unnamed_51
Genes (352): AAAS, AASS, ACTG1, ACTL6A, ADCY6, ADCYAP1R1, ADGRE3, ADRA2C, ADSS1, AGFG1, ALDH9A1, ANAPC13, ANK2, ANPEP, AP1G1, ARHGAP4, ARHGEF11, ARRB2, ARSG, ASL, ATM, ATP2A3, ATP6V0A1, ATP6V1C1, ATP8A2, BCL2L1, BIRC5, BRAF, BTRC, BUD31, C1S, CACNA1F, CAMK2A, CAMK2B, CAMK2D, CBS, CCL2, CCL5, CCR1, CCR10, CCR7, CD19, CD34, CD36, CD8A, CD8B, CDC26, CDC6, CDK5R1, CDKN1B, CENPN, CEP76, CFD, CHMP7, CHUK, CLASP1, CNGB1, COL2A1, COL3A1, COL6A5, COP1, COX7A2, CPB2, CREB1, CREB3, CRHR1, CRP, CS, CSNK2B, CTNNB1, CTTN, CUL1, CUL5, CYP21A2, CYP2C18, CYP2C19, CYP4F8, CYP4Z1, DDX11, DFFA, DGKZ, DOCK7, DZIP3, EHD4, ELANE, ELOC, EMP3, ENO1, EP300, EXOSC3, EXT2, F11R, FABP4, FABP6, FASN, FBN1, FBXO6, FDXR, FFAR1, FGF11, FGF13, FGF2, FGF5, FGFR3, FLNC, FMO5, FNTA, FOS, FOSL1, FYN, FZD6, GABBR1, GALR2, GATA2, GATA3, GHRHR, GJA5, GJB1, GLYAT, GNAI2, GNAQ, GNB3, GNG10, GNG12, GNG5, GNS, GRB2, GRIN2B, GRK3, GSTP1, GUSB, GYS2, H2BC14, H3C1, HEXB, HLA-A, HLA-DMA, HLA-DRA, HLA-DRB1, HLA-DRB4, HRAS, HSPD1, HSPG2, HTR7, ICAM2, IFNA10, IFNA6, IFNAR1, IFNB1, IGF1, IGF1R, IGF2, IGFBP3, IKBKB, INPP5J, INSR, IRS1, IRS4, ITGB2, JAK2, JAK3, JUN, KCNJ14, KCNMA1, KIR3DL1, KRAS, LHB, LPAR2, LPL, MAMLD1, MAP2K2, MAP2K4, MAP2K7, MAP3K10, MAPK1, MAPK3, MAPK8, MAPK9, MBD2, MDM2, MED19, MED23, MFGE8, MMP2, MMP3, MT-ATP6, MT-CO1, MT1X, MTOR, NAGLU, NCOA2, NDUFS8, NELFB, NFKB1, NFKB2, NLRP1, NME1, NPLOC4, NPPA, NR2F1, NUP188, NUP37, NUP62, NUP85, OR14J1, OR52A1, PAIP1, PAK6, PDE12, PDE1A, PDE1B, PDK1, PFKFB3, PGF, PGM2, PHKA1, PHKA2, PIAS3, PIAS4, PIGB, PIK3CA, PIK3R1, PIM2, PIP5K1A, PIP5K1C, PITPNA, PKIB, PLA2G15, PLA2G3, PLA2G4B, PLA2G4D, PLA2G5, PLAT, PLAU, PLCB2, PLCB4, PLCG1, PLCG2, PLIN1, PLK1, PMM1, POLD3, POLR2C, PPP1R17, PRF1, PRIM2, PRKACA, PRKACB, PRKAG2, PRKAR2A, PRKAR2B, PRKCB, PRKCD, PRKCE, PRKCG, PRKCQ, PRKCZ, PRKDC, PRMT5, PSEN2, PSMA2, PSMA3, PSMB7, PSMD6, PSME1, PSME2, PSME3, PSME4, PSMF1, PTDSS1, PTK2, PTK2B, PTPRD, PXN, RAC1, RAD51, RASSF5, RFC2, RHOA, RHOB, RHOF, RNASEL, RORA, RORB, RPA2, RPL3L, RPL4, RPL5, RPL7, RPS18, RPS24, RPS6KA1, RPS6KB1, RXFP1, SAA1, SLC19A2, SLC22A1, SLC2A11, SLC35D2, SLC38A1, SLC6A3, SMAD4, SMG5, SMO, SNRPA1, SNRPD3, SOD1, SOD2, SPN, SPO11, SRC, SRPRB, SRY, ST6GALNAC4, STAT5A, STRADA, SYNJ2, TAB1, TAB2, TCF7, TDO2, TEX15, TGFB1I1, TGIF2, THEM4, TIMM17A, TIRAP, TLL2, TLR9, TNFRSF10D, TNNT2, TPO, TRAF3, TTF2, TUBA1C, TUBG2, TYK2, UBA52, UBB, UBC, UCK1, UCP3, UGT1A5, VAMP2, VASP, WAS, WASL, WNT2B, WNT3A, YBX1, YWHAH, ZNF423

Column: 41467_2024_48953_MOESM6_ESM.xlsx-Table_S3-5-Unnamed_52
Genes (343): ABL1, ACAD8, ACTG1, ADGRL2, ADH7, ADRA2B, AHCY, AKT3, ALDH1B1, ANAPC4, ARID5B, ARPC2, ARSK, ATP12A, ATP2A2, ATP2A3, ATP5F1C, ATP6V0A2, ATP6V1H, ATP8A1, ATR, B2M, BCAN, BCL10, BCR, BIRC2, BLOC1S1, BSG, C3, CACNA1D, CACNB1, CAD, CALCA, CAMK2B, CBL, CCL19, CCL23, CCL24, CCL4, CCR6, CCT8, CD14, CD247, CD276, CD33, CD38, CD8A, CDK5R1, CDKN1A, CEBPA, CENPO, CLP1, COL27A1, COL2A1, COL4A1, CREB1, CREB3, CSNK1G1, CTBP2, CTNNB1, CUL1, CYB5R2, CYC1, CYP2A7, CYP2E1, CYP4F12, DAXX, DDIT3, DDOST, DOCK6, DUSP1, DUSP9, ECE1, EGR1, EIF4G1, ELK1, ENO1, ENO2, ENO3, EP300, EPHB1, ESR1, ETS1, F2RL2, FABP7, FASLG, FGA, FGF2, FGF6, FGFR1, FGFR2, FGFR3, FLOT2, FLT1, FN1, FNTB, FOSB, FTL, FZD5, FZD6, GALR1, GATA1, GATA2, GBA2, GGT1, GLUL, GNA12, GNAI3, GNAS, GNB1, GNB2, GNG8, GPR17, GRB2, GRB7, GRIN2B, GRK2, GSTM5, GTF3A, H2BC13, H2BC14, H2BC26, H3C1, HDAC3, HDAC6, HERC1, HHIP, HIF1A, HLA-DPB1, HLA-DQB1, HLA-DRB3, HLA-DRB4, HRAS, ICAM1, IFNA10, IFNA21, IFNA5, IFNA6, IFNA7, IGF1R, IL12A, IL1RN, IL5, IL6, IMPDH1, INPP5K, INS, IRAG1, IRS1, IRS2, ISG15, ITGB1, ITGB2, ITPA, ITSN1, JAK1, JUN, KAT7, KCNJ15, KCNJ2, KCNN2, KIR3DL2, KNTC1, KRAS, LAMA2, LDHAL6A, LPAR3, LSM2, LYN, MAF, MAP2K1, MAP2K2, MAP2K4, MAP2K5, MAP2K7, MAPK1, MAPK3, MAPK8, MCHR1, MED18, MED26, MGST1, MGST2, MLST8, MT-ATP6, MTX1, MUC20, MYBL2, NCBP2, NCOA3, NDST4, NDUFS7, NDUFS8, NEFH, NFKB1, NLK, NLRP2, NME2, NOG, NOTCH4, NOX1, NR0B2, NR2F2, NR4A1, NRP1, NUCLEOLIN, NUP58, NUP62, OAS3, OR1N2, P2RX1, PDE1A, PDE4D, PDE5A, PDE9A, PDGFA, PDGFB, PDIA6, PDK3, PDPK1, PFKFB1, PIAS3, PIGA, PIK3R1, PIP5K1A, PLA2G1B, PLA2G4E, PLA2G5, PLAT, PLBD1, PLCG1, PLCH1, PLEKHG5, PLK3, PLPP1, POLR2D, POLR2E, PPP3R1, PRDX5, PRKACA, PRKACG, PRKAG3, PRKAR1A, PRKAR1B, PRKAR2A, PRKAR2B, PRKCA, PRKCB, PRKCQ, PRKCZ, PRKD1, PSEN2, PSENEN, PSMA1, PSMA2, PSMA3, PSMA8, PSMB8, PSME1, PSME2, PSME3, PSME4, PTGS1, PTK2, PTPRA, RAC1, RAC2, RAD52, RANBP1, RBMX, RFC3, RFC4, RHOBTB2, RHOC, RHOG, RNF111, RORC, RPA1, RPA3, RPL30, RPL5, RPL6, RPL8, RPS17, RPS27, RPS27A, RPS6KA3, RPS6KB1, RSU1, SCARB1, SDCBP, SELE, SELENOI, SERPINC1, SKP1, SLC17A1, SLC19A3, SLC22A1, SLC25A17, SLC30A6, SLC6A5, SMAD3, SNRNP70, SNRPD1, SPTAN1, SRD5A1, ST6GAL1, STAT3, STAT5A, STAT5B, SYNJ1, SYVN1, TAB1, TACR3, TAF12, TCF7L2, TFDP1, TLL1, TMEM9B, TNFRSF10C, TNS4, TRAF3, TTF1, TUBA1B, TUBG1, TXNRD1, U2AF1, UBA3, UBA52, UBB, UCK2, UGT1A8, UQCRFS1, VAV1, VAV2, VCL, VEGFC, WASL, WEE1, WNT10B, WNT7A, XCL1, ZWINT

Column: 41467_2024_48953_MOESM6_ESM.xlsx-Table_S3-5-Unnamed_53
Genes (343): AAAS, ACTG1, ACTR3, ADGRL2, ADH4, ADRA2A, ALDH2, ANAPC5, APAF1, APEX1, APOB, APOC3, ARHGAP5, ARPC4, ARRB1, ATF4, ATG5, ATP2A1, ATP2A2, ATP2A3, ATP6V0A1, BBOX1, BID, BIRC3, BMF, BRAF, BRCA1, BTRC, C2, C4B_2, C6, CACNA1A, CACNA1C, CACNA1D, CACNA1S, CALCRL, CAMK2A, CASP1, CAT, CCL17, CCL21, CCNA1, CCNE2, CCR1, CCR5, CCT7, CD274, CDC27, CDC42, CDKN2B, CEBPB, CENPE, CENPP, CEP78, CFI, CGA, CHMP5, CHUK, CLASP2, CLCA2, COL25A1, COL4A3, COL6A1, COL6A6, COX4I1, COX7A1, CR1, CREB1, CREBBP, CRP, CSF1R, CSNK1G3, CTBP1, CTNNA3, CTNNB1, CTSB, CUL1, CXCR2, CYC1, CYP27A1, CYP27B1, CYP2A6, CYP2C18, CYP46A1, CYTH2, DCT, DGKQ, DNAJC10, DNM1L, DOCK5, DYNLT1, DYRK2, EDC3, EDEM2, EIF2S1, EIF4A2, EIF4G2, ELK1, ENO3, EXOSC2, FASLG, FASN, FERMT2, FGB, FGF12, FGF4, FGF7, FHL2, FN1, FURIN, FZD5, FZD8, GAB2, GADD45A, GALNTL6, GAPDH, GLI2, GMNN, GNA13, GNA14, GNAI1, GNAL, GNAQ, GNB2, GNB5, GNG11, GNG7, GPAM, GPR143, GRB14, GRB2, GRPEL2, GSTM4, GTF2H1, GUSB, H2BC13, HCLS1, HDAC4, HIF1A, HLA-A, HLA-DRB1, HLA-DRB3, HPRT1, HRAS, HSP90AA1, HSPG2, HTR7, IFNA2, IFNA5, IFNA8, IFNAR1, IFNAR2, IGF1, IGF1R, IKBKG, IL10, IL13, IL2RB, IL4, IMPDH2, INPP5E, IRF2, IRS2, ITGA1, JAK2, JOSD1, JUNB, KCNJ16, KCNJ3, KLF5, KSR1, LAMA3, LCK, LIF, LPAR4, LSM6, MAFF, MAFG, MAP2K1, MAP2K2, MAP2K4, MAP2K6, MAP3K11, MAPK1, MAPK3, MAPK7, MAPK9, MAPT, MAX, MDM2, MED13, MED25, MET, MGST3, MLST8, MTOR, MTRR, MUC21, NCBP1, NCOA1, NDUFS6, NDUFS7, NEDD4L, NFKB1, NFKBIB, NMT1, NOS1, NOTCH1, NOX1, NUP155, OR1N1, OR4M2, PABPN1, PARP1, PCBP2, PCOLCE2, PDE1B, PDE1C, PDGFA, PDGFC, PDIA6, PDK2, PGM1, PGR, PHKG2, PIK3CB, PIK3CD, PIK3R1, PIM2, PIN1, PIP5K1B, PKIA, PKMYT1, PLA2G4A, PLA2G6, PLCB2, PLCG1, PLEKHG2, POLA1, POLR2E, POLR2F, POM121, PPM1L, PPP1R1B, PPP3R1, PPP3R2, PRDX2, PRIM1, PRKACG, PRKAR2A, PRKCA, PRKCE, PRKCI, PRKCQ, PRKCZ, PRKD1, PRKG2, PRXL2A, PSEN1, PSMA1, PSMA8, PSMB5, PSMB7, PSMD3, PSME1, PSME2, PSME3, PSME4, PSMF1, PTEN, PTK2, PTPRB, PTPRC, PXN, RAB3B, RAB5B, RAB7A, RAD1, RALGPS2, RANBP9, RCC1, RFC1, RFC5, RGS2, RHOA, RHOD, RPA1, RPL32, RPL6, RPS19, RPS21, RPS26, RPS6KA2, RPS6KA5, RPS6KB2, RXFP2, RYR2, SEMA3A, SFXN3, SLC11A2, SLC15A3, SLC2A1, SLC35D1, SMAD3, SMAD4, SPI1, STAT5A, SUGP1, SYK, SYNE1, TACR1, TAF1A, TCF7, TCF7L1, TERF1, TFDP2, TFRC, TLR6, TNFRSF10B, TNFSF10, TRAF3, TREX1, TRPM5, TSHB, TSPO, TUBB4B, U2AF1, UBA1, UBA52, UBTF, UGT1A4, UGT1A7, UQCRH, VAV2, VAV3, VEGFC, WAS, WNT10A, WNT2B, WNT7B, XRCC1, ZNF10, ZNF12
